Paper: PMC12240986 (part 2 of 4)
Source: Rummagene, which extracts columns of genes from supplementary tables. Genes are given as human symbols even where the study used another organism, and not in the table's order.

Column: Table1.xls-Table_S2-Unnamed_20
Genes (126): TRIB3 PTGIS AK1 PLA2G2A SMPD3 RXRA GAD1 NDUFA1 MAT1A NCAN PLEKHA3 NEU2 BCO1 STX1A CYP4A11 AWAT2 CYB5R1 JMJD7-PLA2G4B UPRT MLYCD PGK1 PDHX PDK1 GPAT4 ABCC1 SLC10A2 ACSL6 CYP17A1 KARS1 PIP5K1A HAL OTULIN PLA2G4B CMAS POLD3 B4GALT2 G6PC1 ADH4 ACOX1 ALDH3B2 GLDC PNLIPRP2 EDC4 FDPS PIK3C2A LCMT2 ST3GAL2 PPP1CA MAOB UROD NUDT5 APOB ABCA3 EXOC2 AMY1C FBP1 KERA ACER3 GNG3 LRP2 GAD2 HMGCL FABP1 PGAM1 MGST1 NAXE AKR1B1 NDUFA8 FBXO32 SLC44A3 HADH ALDH4A1 IDS FAHD1 RPS27A CRAT PCCA AOC1 PPP2R1A NDST3 LDHAL6B BHMT CBR4 OAZ1 HIBCH HMGCR PIK3C3 FLVCR1 GPC1 B4GALT3 ADH1A EHHADH GNAT3 NDST4 SFTPB PLA2G12B CH25H PRPS1L1 PTEN PNP PLEKHA4 ADH1B CHSY3 PIGV XYLT1 MMAB ST8SIA2 OSBPL8 GLTP P3H3 PGM2L1 ME1 COX4I1 POFUT4 MUC1 CYP1A1 ACOXL GPX6 TCN2 CHST3 NOTCH3 HACD4 CHPF ITPKA UGT2A3 P4HA1

Column: Table1.xls-Table_S2-Unnamed_21
Genes (123): PLA2G4B ST8SIA1 UROC1 ACAN LHPP MTREX ASNS PMVK PRSS1 HSPG2 B3GALT4 PDHA2 FPGT CYP1A2 SEC24A ALDH3A2 MTMR2 HADHA MUC21 CYP2U1 OSBPL2 SYNJ2 ADORA2B ST6GAL2 ARSB GPC4 UGT2B7 PSMA2 MBTPS2 IDH2 GSTA5 ST3GAL6 RDH14 NDUFAF4 BCHE ACSL5 CYP26C1 B3GNT2 PRPS1 ATP6V0A4 NUP93 FA2H CHST12 PLCB1 PCCA PNLIPRP1 COQ9 QPRT PIP5K1B GOT2 CERK SMARCD3 LCMT1 ENTPD3 ACOX1 TAT UBC ACOT7 PCTP PIK3R3 TCN2 LDHB ESYT1 PLA2G2F APIP TRIM63 UGP2 ADCY1 CLPS PLA2G4A NDST2 ST3GAL5 DLD PLCB2 FMO1 NMNAT3 HSD17B11 ALDH7A1 CHPT1 ALOX5AP CANT1 ST3GAL4 HS6ST3 PRKAG2 PIK3R2 SLC16A1 CSNK1G2 POLR2L ATP5F1C NMNAT2 UBE2Z FABP7 SLC27A2 SLC37A2 ADH1A FECH CYP2W1 PSME4 AKR1C1 COL12A1 PMM2 HSD17B12 GAPDHS UGT1A4 ALDH1A3 LPCAT1 PGM2 SLC35D2 AMY2A GSTM4 PITPNM3 TBL1X PIGB CEMIP FABP1 BCKDHA HBQ1 PPP1CC ADH1B LTC4S ACYP1 SDC4 CYP7A1

Column: Table1.xls-Table_S2-Unnamed_22
Genes (119): IDUA HK2 SLC44A1 ALDH7A1 SCAP PSMA4 ALDH9A1 NDUFA1 SDHD HACL1 P2RY2 SDC2 SMS INPP5J ATP12A PLCE1 ABHD3 PDHB PPARD ST8SIA6 ALDOB CYP1B1 B3GAT3 CYP2J2 NR1H4 NME4 BCAN COL9A1 PIK3CG IDH1 PLA2G3 ACOX2 HEXB AHCYL1 PFKP TRMT11 MGST2 ST6GALNAC5 FMO2 FAM162A SLC23A2 ISYNA1 PSMD3 GMDS B4GALT4 SPCS1 PRKACG PGM1 CYP3A7 MAT1A GPC3 MVD ACACA GAMT SMPD2 FABP5 RPIA NAMPT CYP2C19 DNPH1 ARSG CA13 RAB14 PLA2G5 MLX ALDOC DCAF11 STARD7 NT5E LAP3 ADPRM B4GALT5 PIGX AGRP MMUT ASAH1 UBE2E3 PLA2G4D NNMT NCOA2 CERS5 UGT2B11 TTPA UGP2 HACD2 PDHA2 ELOVL2 ACSL1 GSTP1 MBOAT1 MCCC1 GGCT B4GAT1 HMOX1 DERA CYP11B1 GCK HAS1 MED25 HSD17B4 ACSM3 SCD MUC12 PLA2G2C UGT1A1 B4GALT7 SLC27A5 CBS ALB FABP12 ADH1C PLA2G7 AK1 AKR1C3 UGT2B4 AGXT PNLIP PPP2CB ATP5F1B

Column: Table1.xls-Table_S2-Unnamed_23
Genes (115): NMRK1 AGPAT3 PLEKHA8 PSPH AKR1C4 ALDH7A1 HMOX2 GLUL UGT2B17 DHCR7 ST8SIA4 POMC NUDT9 OLAH NADSYN1 ALDH3A2 UROS MTAP COX6B1 CYP2C8 UGT2A3 GNG8 TECR PDP1 CHST2 MT-ATP6 B3GAT3 SLCO1B1 SDC1 UGT1A1 NADK FABP9 ASNS ENPP7 OSBPL1A PGM1 CTH PYGB ST3GAL2 PIK3CA INPP5J PLCZ1 ASMT MGST3 AHCYL2 B3GAT2 PRKD2 CHKB FDXR GPAM AOC1 ERMAP NME1 PSMD11 AGMAT MGST1 HK3 NME1-NME2 MED26 OGN GPI PLPP2 GAD2 ST3GAL3 PCYT1A B4GALT3 UBB COL7A1 CBS ELOVL5 RBP4 HADHA ME1 PLA2G2D MMAA CYB5R3 SUMF1 AGXT2 ACOT4 NNT NCAN G6PC3 SMAD3 PHKA1 PIGA HS6ST2 PIPOX PLA2G6 TECRL PRKAR1A COX7B UAP1 ADRA2C GYG1 ENO3 ALDH3B1 HEXA AGXT PLA2G2F CYP1B1 PRKACG TRIT1 AKR1B1 G6PD PLCD1 SLCO1A2 MUC5AC GSTM3 UBE2E1 PTGS2 HS6ST1 NCOA1 ADH4 DGAT1 LDHAL6B

Column: Table1.xls-Table_S2-Unnamed_24
Genes (111): EXT2 PSMD9 GCG HACD2 PKM MGLL ALDH7A1 ELOVL7 NUP88 CHSY1 ADH4 SDHD CYP39A1 MGST3 MFSD2A GSTA1 CERS2 SDHB PPP1CB NFYB GAA HGSNAT MT-ATP8 RPL31 PLA2G2E GNB3 ALOX5 P3H1 DBI PGM1 PLPP1 NME2 UMPS ACP6 LDHC INPP5K UGCG GLCE DHDDS UGT1A4 OCRL B4GALT2 UBB OSBP LDHAL6B PEX6 CUBN PLCG2 GPC5 NAGLU EXTL1 DEGS1 STARD4 SUCLG1 UGT1A3 TRAP1 EIF2AK1 ACBD4 HK1 GLYCTK MGST2 PPP2R1A MAT2B NCOA1 SEMA5B CYP2B6 PYGM CYP2C9 GPLD1 GEMIN8 GNG4 SIN3A IMPA2 CYP4F22 GGT5 MDH2 CYP27A1 NNMT PNPLA3 UPP1 GOT1 CTH CHST1 EGLN3 ADO HK2 ECHS1 ME2 B3GALT2 PLA2G12B ACSM4 SFTPA2 MOGAT2 UGT2B11 PIP5K1B NEU2 GLB1L GSTM2 SULT2A1 MTHFD1 FMO3 AK2 ARV1 AMACR AGXT SLC22A13 CPNE3 HSPG2 NIT2 LIPT2 GNE

Column: Table1.xls-Table_S2-Unnamed_25
Genes (107): PLIN1 COX7C GGT1 AKR1C2 ST6GALNAC6 HMGCS2 DDHD2 ALDOA UGT1A10 INPP5K UGT2B15 SULT2B1 LDHA NRF1 UBE2C MLYCD B3GAT1 AKR1B1 SARDH GLP1R ALDOC ITPKB GLB1 SOD1 PHOSPHO1 INSIG2 NHLRC1 NT5C1B PLA2G12A UGT1A4 AK4 CYP2C8 EXOC8 PARP14 HSD17B10 SLC52A3 ADH5 SERPINA6 ADI1 UGT2B17 SLC17A5 PTGS1 GAA PYGL POMGNT1 PLEKHA1 DGUOK PLPP6 GNB2 HK1 ECI2 DMBT1 SYNJ1 PIGC ACSL6 GPC3 DEGS1 PKLR B3GALT1 DPEP1 ALDH9A1 DLD SLC26A2 DLST ARSL ST3GAL5 THEM4 CALM1 POLR2B MAT2A GAPDHS PYCR1 ALPI LDHAL6A B3GNT4 BCAN BAAT NDST4 TKTL1 PC FTCD ATP5PD NME3 CYCS P4HA1 GOT1 ABHD4 GSTA3 CERT1 ALDH3B2 EXT1 PPOX GSTM5 CYP7B1 HYAL2 SGPP1 PNPO PXMP2 UGT2A3 CPOX EXTL2 SMAD2 PLA2G10 PLPP2 PSMD14 DCXR LPL

Column: Table1.xls-Table_S2-Unnamed_26
Genes (105): ACAT1 PPP2R5D PIK3C2B KMO AMPD2 UBE2G2 HK3 SLC44A4 SMOX GNPAT NUP98 ARSB CHST12 LPCAT3 AMDHD1 MTMR4 GLO1 MARS1 NDUFA6 PYGM CALM1 PLCD4 ALDH4A1 LDHAL6A ENTPD5 AHR GCK HSD17B2 B3GNT2 ODC1 POLR3C MED1 CH25H ALDOC ACAN ST6GALNAC5 FTH1 CYP2A13 GNG12 MTR LRP12 TPR B3GNT3 CERS3 OPLAH STARD6 AMT HMBS UGT1A8 ALDH9A1 GLDC PLA2G2C ASS1 COL10A1 B4GALT1 HS3ST4 DDHD1 G6PC2 LDHA MDH2 EHHADH NEU3 EXTL3 BST1 ACOT6 ACP5 PPIP5K2 B4GALT7 ST8SIA1 NEU4 HSPG2 ST3GAL4 INPP5B CSF2RA GSTA1 NDUFA2 SLC25A1 ALDH1B1 UGT2A3 CYP7A1 PLA2G4B LIPH GUSB ACOT11 FOXO4 MPP1 AGPS HACD1 ADH5 ALG5 GSTM1 FABP6 POLA2 CTSD MTMR2 UGT1A1 CYP2C19 PDHB UQCR11 PTGR2 ESYT3 PCBD1 SLC25A10 PFKP NMNAT1

Column: Table1.xls-Table_S2-Unnamed_27
Genes (98): UAP1 GPI FBP2 HEMK1 ALDOB PARP4 GSTA2 NDUFA3 POLR3G HSD11B2 DLAT ALG9 DSE DGKQ CANT1 PLA2G2F CSNK2B CYP1A1 NUP133 TSTD1 ALDH18A1 GPC3 NUP107 ALDH3A2 SRM SLC35A1 CBS HDAC2 HELZ2 GPC6 TYR ADCY5 NEU2 UGT2B10 COMT NEU3 UBE2L3 ACHE GLRX5 HMGCS1 SUCLA2 LDHAL6B UGT1A4 CHDH PLA2G2A ENO1 PDHA1 B4GAT1 PLCH2 FABP4 NDUFA5 ACSF2 NDUFAB1 DHTKD1 VNN1 GLB1 PAFAH1B2 SLC37A1 HSD17B14 COL21A1 MED13 SAMD8 SDC3 HSPG2 HSD3B1 SPCS2 CYP2C8 PGA4 UGT2B11 UBA52 SBF2 ENO3 UGT1A7 NAGK PPT2 PARP10 AMPD1 DPYD INPP4B RETSAT ACOX2 ASPA UGT1A3 SLC27A2 GPD1 NUDT19 PPP2CA GLA THOC3 CPNE6 CYP24A1 CAD CHST6 LRP8 GALT ITPKA CYP11B2 MCAT

Column: Table1.xls-Table_S2-Unnamed_28
Genes (95): ALDH5A1 NAALAD2 PLCB3 DDO SCD RAN AGPAT2 S100A10 ADH1A COX8A CYP3A7 PKM PGS1 OSBPL5 CHST7 NT5C1A CYP8B1 ABCC1 UBE2H ST3GAL3 SAT1 ENTPD8 AMACR ADAMTS2 TSPAN5 FIG4 PRKAR2A ACER1 GNG5 CYP7B1 ACSL5 CBS SLC25A11 IGFBP3 ETNK2 CYP11B2 UGT2B15 SLC25A17 STARD10 PGAM2 UGT2B7 PLA2G2D MDH1 MTMR7 NDST1 APOA2 PPP1CA CSNK2A1 B3GAT3 ACACB WARS2 ALDH2 FASN UST ALOX12 COLGALT1 ITPKB FOXO6 ECSIT LDHA NANP PRKD3 PIK3C2G FMO2 CHST2 GAPDH GLB1L HS6ST3 AMPD1 CHST14 NOP58 NDUFA1 VNN2 POLR3F DHDDS LCMT1 PRELP ACAA2 AGMAT CYP2C9 PLPP3 GNE MAT1A ALDH7A1 MC2R GSR UGT1A1 ABCA2 ITPA INHBA UBB MED31 CYP1A2 BSG NCOA2

Column: Table1.xls-Table_S2-Unnamed_29
Genes (92): ALDH5A1 PFKP UGT1A3 TPI1 NUDT2 PPARGC1A CYP2R1 ALAS1 GNAI2 COL5A1 EXT2 AMPD3 OSBPL1A NDUFA10 SUCLA2 ZC3H11A EHHADH LPCAT2 GOT2 PLXNA4 DGAT1 DECR2 FBP1 HSD3B7 FMO5 SRD5A3 NAGK INHA ALG6 CHPF ACO2 ADH1A SDC2 NUP88 CTH ASS1 ESYT2 MMUT PDP2 ALG2 AHCYL2 SGPP2 GDA AGRN GAA PLA2G4A PGA3 IPMK CHST1 GPC3 ECI1 NAGS CDS2 GFUS CYP2C9 SUCLG1 HAO1 ITPK1 PLPP1 SDC3 NUDT12 HOGA1 DGKB ENTPD4 ALDH7A1 B3GAT2 ARSK HDC RNLS ELOVL6 DPEP3 CYP8B1 UGT1A6 ACOT8 UGT1A1 AMD1 UROD MCCC1 PRKACA ADCY6 QPRT TGS1 GSTA4 HSD17B11 GSS GLB1 USP7 PIKFYVE OSBP2 PLA2G1B MTMR6 PTGS1

Column: Table1.xls-Table_S2-Unnamed_30
Genes (91): RIOK2 VNN1 DCT DGKG CHIT1 NT5C3A GPX7 PLB1 ATP5MC1 PGA5 PC B3GAT3 UGT1A10 BDH2 NR1H3 PGK2 GSTA4 TALDO1 CYP26A1 AMPD2 CYP2C19 GFPT2 CYP4B1 NAMPT ARSB ST8SIA3 UQCRQ CYP39A1 CDIPT UBA52 TSPO NAXD HMMR PSMF1 ACOT12 ENTPD6 ACSF3 KDSR CRLS1 DAO OGDHL SI UGT1A5 LPIN2 B3GNT4 PCSK2 INPP1 GNG7 SUCLG2 PEX16 AKR1B1 ALDOC RXRA RRM1 GPAT2 CYP26C1 CSGALNACT1 GNB4 ENO2 BPGM PLA2G5 UGT2B4 ASNS ANK1 SLC16A3 COL4A2 CPT1A PPM1L ABCD1 CSPG4 PRIM1 BCKDHA EHHADH ASAH1 PIK3R5 UGT1A3 PLD1 SMPD1 CYP21A2 SEC24B PIPOX PLEKHA3 CTH GPC2 SLC17A5 HS2ST1 PCCB LCLAT1 COX4I1 INS LCMT2

Column: Table1.xls-Table_S2-Unnamed_31
Genes (87): ALG5 B3GALNT1 SYNJ1 TRMT11 PLA2G12B SGMS2 NME4 ACACA PPP2R5D ORMDL2 PRODH2 GGT1 HS3ST3A1 AKR1C2 CYP2C19 RRM2 INPP4B HYAL1 GLO1 MTR PCK2 NCOA2 NPL UGT1A8 AGPAT4 B3GNT3 PPAT COX15 UAP1 PLPP2 CYC1 VDAC1 FFAR1 PIK3R3 NUP98 LPCAT4 HSD3B1 AMD1 SLC5A8 AKR1A1 HS3ST5 NT5C ATP6V1H ARG2 VKORC1 APOA5 GPX6 ENO1 MPC2 ENTPD7 PTGES2 MLYCD GNG2 CHST12 PSMB2 NDC1 PPP1CC SGSH NFE2 PLA2G12A ACSM6 AKR1C1 ADAMTS14 HSP90AB1 LGMN OXCT2 PGAM1 PITPNM2 GSTM4 HACD4 PRIM2 NMRK1 EHHADH ST6GALNAC3 DAO MAOA COX7B CYP26B1 PIP5K1A ABCD1 B3GAT3 CYP2A6 B3GALT6 MAT2A SORD GCG GCDH

Column: Table1.xls-Table_S2-Unnamed_32
Genes (83): HS3ST6 ITPA GSTT2 PCYT1B GMPPA SLC2A1 HSD3B2 ASPA PNPLA6 ACSL1 BCKDHB AGMO ARF1 DHRS9 GOT1 MAOB CCNC NDUFA2 RAB14 CYP21A2 PCK1 GUCY2D NUP37 CHST9 ATP5F1D CSF2RB SDHC HS2ST1 ALDH9A1 CSPG5 CYP2C19 AKR1C3 CYP2C8 CYP2A7 LDHAL6B SMPD1 CHST6 RAP1A MBTPS1 PCCA DGKA UGT1A7 GNG13 PC PLCE1 NDUFB6 GSTM4 GPC5 COL2A1 ABCC1 GNPDA1 PLA2G4B ST6GALNAC4 CUBN SDC2 ALB PLCD3 VAPB NEU1 NAGK HMBS RENBP SPTSSA SLC10A1 ACSL5 CCAR1 ALDH7A1 NHLRC1 PRKAR1B GCLC SEM1 NUP107 OSBPL8 GLB1 AHSP PLD6 PLD2 MPST NUDT16 NME5 PTGES ACSS3 ACSM2A

Column: Table1.xls-Table_S2-Unnamed_33
Genes (80): PTDSS2 ACOX3 LHPP GSTK1 PSMA1 PIK3CA CARM1 COL6A1 NEU4 ALDH6A1 UGT1A10 ATP5F1E PLA2G1B GSS PLA2G15 SPTA1 SLC19A2 DPYS SNRNP40 PFKP ELOVL2 UBA52 MDH2 SCO1 GAPDH PLEKHA6 GPC4 EXT1 PNPO CP AOC1 MIGA1 ACBD7 PRELP NME1 CYP46A1 PLPP3 PAICS SGPL1 UGT1A6 PITPNM3 SDC3 SLC25A10 SGPP1 DPM2 GNG10 MED23 ACSM5 LDHAL6A MAOA ABCC5 LDHA CHIA POLD4 PNP GK2 LPL B4GALT6 SEC23A UGT8 ALDH1B1 ST3GAL3 CYP2C8 GGT5 GSTM3 SLC2A1 HADHB IP6K3 UGT1A1 CYP7A1 CYP2U1 RPS5 MPI AKR1C4 SPCS3 MLYCD NUP155 ACSBG1 AKR1B15 TYRP1

Column: Table1.xls-Table_S2-Unnamed_34
Genes (78): HEXA ACOT8 DECR1 AMACR NPL SLC37A4 ABCD4 ACSL1 HAL ATP6V0D2 DGAT1 ACY1 PGM1 GNPDA1 LIPC GMPPB INPPL1 GBA1 ACACB PGM2L1 SAT1 ECHS1 TECRL INMT TYMP PPAT CHST14 PLA2G2F GPAT2 COL6A2 PRXL2B FDX2 AHCY MAP2K3 FABP12 CDIPT GPX5 PI4K2B SDC1 ST8SIA2 SRD5A3 ADHFE1 RAB5A ACOX2 TAT CBR1 TPI1 CYP2B6 ACER1 EIF4B PPP2CA COX16 DNMT3L L2HGDH DTYMK FAM120B GSTM3 ATIC BGN PLA2G3 STK11 TM7SF2 ORMDL1 NT5M UGT2A3 GLB1L OCRL PIP5K1C BST1 ABCG8 SPTLC2 ALDH2 CPS1 COX5A PNLIP GGT1 ACE2 ACOT1

Column: Table1.xls-Table_S2-Unnamed_35
Genes (70): PNPLA7 APOA4 COL8A1 GK PSME3 DGKI BNIP3L COQ10A TDO2 UQCRC2 PIK3R1 UGT1A4 RPL18 NME2 UGT1A8 SRD5A2 GCKR NDST3 DLAT PCYT2 P4HA3 SBF1 INPP4A UGP2 TBL1X ALG13 ACAA1 PMM2 EXOC4 AQP9 ACACA GPC5 HACD2 DUT GPC6 GPX1 COX7A2L ACADS SDC2 ENO2 PFKFB4 B4GALT2 PLA2G2A CYP2D6 CBR1 THEM5 FABP6 MPDU1 ADCY7 PLD4 FOLH1 AKR1A1 MIF PANK3 SPTLC1 SEC24D PON3 PIK3C3 HMGCS1 AGL CYP2B6 GSTM2 DEGS2 ARSJ TXNDC12 DPYD ALDH3A1 PLD3 SUMF2 CTPS1

Column: Table1.xls-Table_S2-Unnamed_36
Genes (71): SMPD3 ITPR2 PKLR ACBD6 FSHB CPT2 LCLAT1 CBR3 ISOC1 GPC6 NUDT18 DGUOK PSMB7 MED17 PLA2G4C GSTM2 GYS1 CYB5R3 EARS2 SLC22A4 SEH1L PPP2R5D ATP5MC3 ALDH3B2 HGSNAT UGT1A5 HAAO U2AF2 NAA80 HMGCR UGT1A7 PON2 CHST6 INPP5K ME3 NUP43 AKR1A1 CSGALNACT2 UMPS UBE2I ALDH1B1 SAR1B ORMDL3 CDS1 GPX1 B4GALT6 PIK3C2B COX5B ST6GAL2 SERPINH1 APOC3 PLA2G2E FDX2 PIP4K2A UGT2A3 STARD5 COX6A1 FABP9 HTD2 CHKB POLA1 PSMC5 MTHFD1L DCTD PPIP5K1 ENPP7 GALK2 GFPT2 CA2 ALOX15 PPFIA4

Column: Table1.xls-Table_S2-Unnamed_37
Genes (68): UGT2B17 CPT1B GGPS1 B4GALT4 B3GAT1 POLR3C GMPPA HEXB PIK3C2G AGPAT3 DDX20 ATP5F1D TPTE2 PDZD11 TSHB PFKFB2 ARSI ACAD11 HSD17B10 PNMT AGRN ATP6V1C2 KDSR SI PI4K2A SQLE NDST2 CERS6 CYP4A22 UGT2A3 P4HA3 PRKAG2 GSTZ1 FBP2 AKR1B1 ENTPD8 PDK1 PSMB6 CLIC2 GFUS FHL2 UGT1A4 CSNK1G2 INPP5D NPL GNPDA1 ACACA PTPMT1 TACO1 SMOX UGT1A6 LFNG MTMR3 PUDP GPX2 GATM NR1H4 ACSL3 LIPI CYP2U1 CYP7B1 GPAT3 CHST11 AKR1C1 KYNU PPP1CB COQ5 UCK2

Column: Table1.xls-Table_S2-Unnamed_38
Genes (65): UGT8 ALDH2 CYP8B1 LDHAL6A PITPNM1 ACADM AZIN2 ALDH1A1 NEU1 ST6GALNAC4 COX6C PIK3C2B ATP5MC2 TK1 DSEL NME3 PTEN NUP155 PGM1 ACOX1 PNPLA3 C1GALT1 CHPF2 LHB GRP PIK3CB WDR3 PFKM RPL6 PLA2G1B UCK1 LSS SDC2 NDUFB5 MGLL CYP2A13 MAPKAPK2 GK3 SPTLC3 PLOD2 POLE2 DCT PEX19 TRAK2 VNN1 B4GALNT1 NUP153 FMOD GPX3 AGPAT4 AADAT AGPAT1 PRELP SLC16A1 UGT1A1 SLC25A16 PIP4K2A AGRN B4GALT1 SYNJ1 ST8SIA6 FFAR1 PTGR1 UGT2A1 GSS

Column: Table1.xls-Table_S2-Unnamed_39
Genes (65): CGA GCLC TPH2 LCMT1 POLR3G FUOM ATP5PF G6PD SMPD2 POLD1 HPGDS RETSAT SBF2 PPP2CA VNN2 RXRA APOA1 PLEKHA5 CYP3A7 NDUFAF1 ASAH2 EPRS1 PLA2G4B OGN LTA4H DPM2 HS3ST2 GUSB ABHD4 ADAMTS3 GPAT4 ATP5MC1 PGS1 IDH2 UGT1A4 PFKL AKR1C3 AHCY CMAS PKM FDPS PIK3C2A RPLP0 OTC NUP85 PIAS4 GNG13 PTGIS TK2 AMPD3 PSMA5 ACADVL NUDT4 PDHA2 CHKA PTGDS SPHK1 PTPN13 GBE1 CSPG4 NPC1 ECI2 WDR18 PAPSS2 SLC9A1

Column: Table1.xls-Table_S2-Unnamed_40
Genes (63): MSMO1 HSD17B11 PTGES UGT1A9 NDUFB3 ADAT1 CHPT1 SUCLG1 PFKFB4 COL26A1 UGT2B15 AGT MOCS3 ACMSD UGT1A1 NUP214 ACER2 LRPPRC CUBN ECI1 PTEN PHYH PMVK CYB5B AKR1C1 GNG11 SMPD4 B3GALT6 GPX4 DLD GPC2 HPGD IP6K1 MED28 PGM3 POLD2 NT5E GLB1 UPP1 HSD17B4 GM2A MDH2 ARF3 ALG10 ATP5PB ALDH9A1 ACOT12 LYPLA1 KEL PRODH2 RDH12 OAZ3 NUS1 POLR3F VKORC1L1 LDHC MTMR14 NUP50 NUDT12 DDHD1 UGT1A3 TPO CHST3

Column: Table1.xls-Table_S2-Unnamed_41
Genes (62): GLTP HEXA ATP5F1E INPPL1 AMACR GPC5 PSME1 PCCB ST3GAL2 TH PLCB1 PIP4K2C PRKD1 GPX5 GNPDA1 PDP1 RANBP10 FAAH2 CA4 PIK3C2G CPNE6 CYP3A7 ST8SIA2 NFYB PRUNE1 POLE ACBD5 UGT2A1 KPNB1 NDUFA9 MVD GNGT1 LRAT NUDT15 CHST6 HS6ST2 PLA2G1B LPCAT3 IDH1 G6PC2 THRAP3 MTRR PAOX GSTM5 SLC25A12 GALK1 GATA4 CHPF PSAP ACSL3 NUP210 IDH3B AKR1C3 LRP10 OAT ALDH3A2 YBX1 GAPDH XYLB COL6A3 UGT1A3 BPNT2

Column: Table1.xls-Table_S2-Unnamed_42
Genes (59): CHST13 PNPLA3 ADH1C RDH11 FCSK NAGLU GANC BCO2 CYP3A43 GOT1 MED13L FAH PGLS NEU4 COX5A HPSE2 RBP2 CKM ALOX12 PHGDH HSD17B1 FASN GMPPA GNAI1 SULT2A1 AAAS ACSL4 UGT1A10 TRIM10 AKR1C4 CAD SDC4 BCHE ADPRM NUP42 PIP4K2C IDH3A ETFA UGT1A3 SPTSSB PCOLCE2 TXN OPLAH GALC MINPP1 KLF4 CYP2C19 CYP46A1 OGDH PMM2 CERS5 ELAVL1 PSMA8 ENO3 GPX1 INPP5J MTMR6 MOCS1 CSNK2A1

Column: Table1.xls-Table_S2-Unnamed_43
Genes (58): GNE CES1 AZIN1 GSTM5 UQCRC2 AKR1B10 ADCY4 NUP43 COL1A2 DPEP2 ENO2 IPPK TRMT11 PLCD1 PDE4B GPI PEX13 SLC25A19 HPSE ADH7 LDHC ALDOB CPT1A ABCC3 GCLM CYP27B1 CDS2 CHST15 CYP4A22 CMPK2 NDUFB8 RBP1 ACY1 PGAM2 RAB4A SLC35B3 CYP3A5 PSMD5 SGMS1 UGT1A8 TBXAS1 NUP188 TCIRG1 GPD2 UGT1A5 G0S2 G6PC1 AMACR TSPO2 PLPP1 CDIPT GMPR PIK3R5 EXOC6 ARSH ELOVL6 ST6GAL2 ESYT1

Column: Table1.xls-Table_S2-Unnamed_44
Genes (57): NCOA3 ARSG PPP2R1B CERS1 PPIB SAT2 IDH1 GMPPA UGT1A7 GYS2 INPP5D UGT1A10 LDHAL6A AHR SLC25A1 NDUFB10 PANK2 UQCRHL CYP2A6 RPS18 HS3ST3B1 PLA2G4A AKR1C4 NUDT11 PGAM4 THUMPD1 HEXA UGP2 PDE4C SC5D PIK3CA SURF1 PI4KB DGKQ PFKFB2 CHST1 PTS LPIN2 UGT1A9 ST6GALNAC6 CSPG4 ENPEP GMPPB ACAA1 ENTPD1 PSMD4 UROS GPX2 DHCR7 GGT6 PTGES3 BGN POLR1E SYT5 SDC1 GPX4 PLPP2

Column: Table1.xls-Table_S2-Unnamed_45
Genes (55): LTA4H CPTP PLPP2 PSMD8 NUP54 EPM2A B3GALT6 ARSF XK ANPEP PDE3B NT5C1A PPCS NAT2 PEX11A ST3GAL3 MAOA INHBE GNPAT GPX3 ADH7 CDS2 CYP2A7 BMX PGM1 PLCG2 GPC6 BMP1 PSMB4 OSBP MED20 ACLY APOM GPKOW AGPAT1 SPR SEC24C ATIC CYP2C18 SDHC ATP4B CYP4F11 UGT1A8 PIP5K1A PYGL ALDH9A1 PLEKHA2 COX6B1 PCK1 GSTA1 ST8SIA6 PDHB PIK3CB AMDHD2 GPC1

Column: Table1.xls-Table_S2-Unnamed_46
Genes (53): GPC5 HSD17B6 CERS2 UGT1A6 MED1 DGKB CYP4F22 PSMC2 COL3A1 ACAD10 HYAL3 PDE4A NEU3 PRKAB2 PLA2G2D MTR MTAP FTSJ1 NUP153 ATP6V1D NDUFS6 CHD9 NUP58 HAO2 NDUFB5 MTM1 CYP4A22 GFUS LDHAL6B OMD MCCC2 GGT7 ADH6 PCK2 FUOM ARF1 DGAT2 MVK UGT1A7 SEMA5A AGPAT2 GPC2 GPX4 PIK3CD POLR3A UGT2B10 ALDH3A2 AK7 MTMR8 SEC11A CALM1 ALDH3A1 SNCA

Column: Table1.xls-Table_S2-Unnamed_47
Genes (52): AGRN GOT2 PSME4 CYP27B1 SLC52A1 COL4A3 NR1D1 CKMT1B SGSH ATP4A COXFA4 LDHB ALG1 SLC35A1 GPAM PPARD NUS1 PIK3CD PSMD6 UGT2B7 REN CEL GSTA1 TBL1XR1 IDUA CYP4F3 GSTO2 GSTA2 NUDT2 UCK2 DGKG INPP5B SNAP25 PYGB PFKL PLCG1 DHRS4 PRODH DCTD ARSB APOC2 HSD17B7 EPHX2 UGT2B10 BSG MARK3 SPHK2 DEGS1 PLEKHA6 SLC2A1 NDUFB11 GPX2

Column: Table1.xls-Table_S2-Unnamed_48
Genes (53): GUK1 SIN3B GFPT1 ALDH1A3 UGT2B4 POLR2B GPIHBP1 MED29 ATP5F1A UBAC1 ST3GAL2 PTEN DOLPP1 PLA2G4E PLCG2 GPAT2 PCCB PYCR3 SLC19A2 SUCLG2 ALDH3A1 VDR RAE1 GGT5 SUMF1 NCAN EXT1 NUDT3 RAB5A ACOT13 PRDX5 COL22A1 PRKACB CHSY3 MMACHC UGT1A6 GMPR2 NDUFB9 GCAT NUP85 PSMC3 NUP133 PLBD1 SP1 NDUFB1 SLC30A5 CYP1A1 CHRM3 MCEE ALOXE3 PCYT1B SULT1E1 PLPP3

Column: Table1.xls-Table_S2-Unnamed_49
Genes (52): HYAL1 COX4I1 CRTAP LIPF ATP5PF NUP214 CBLIF PIK3R1 DGKA MAOB SLC35D2 HSD17B8 UGT1A5 FCSK GAMT RUFY1 PLA2G7 LPGAT1 PRPS2 SLC27A1 POLR2A GDPD3 LTC4S SLCO1B3 ALOX12B CD36 MTMR1 GPC2 RXRA UGCG UGDH GAA SURF1 PDE6C SMG6 BGN UCK1 PLCZ1 PXMP2 RPL3 PDP2 DPYS PRPS1 ACAT2 MVD G6PD CYP1A2 ALDH3B1 CA1 APOA1 PSMD1 PKLR

Column: Table1.xls-Table_S2-Unnamed_50
Genes (51): TXN2 COX7C AUH HEXA UGT2B17 HMGCS1 INSIG1 HS3ST4 CTSA DGKI VAC14 BBOX1 ALG8 COL24A1 PDE6D AK5 PABPC1 CHSY1 PLA2G12A EHHADH NANP TNFAIP8 PI4KB FBP2 GOT1 ODC1 ALDOA GBE1 NDUFC2 DCK CERS3 AIP STXBP1 PGK1 PSMD2 TCN1 GSTK1 ALDH3B2 HELZ2 FAHD1 PRODH INPP5J GSTA2 TTR ATP5ME GGT6 ADH7 GPI CA2 ALOX15B CLTRN

Column: Table1.xls-Table_S2-Unnamed_51
Genes (49): MAOA CYP8B1 SDHA PLA2G15 RPL31 FAR2 PSMC6 PFKM SAMD8 BSG PPP2R1B CSPG5 MDH1 UQCRFS1 G6PC1 PHOSPHO1 OAZ2 PDE4D UGT2B15 ALDH4A1 GPC6 GNE GGT7 PTGES3 PPARA ADH6 UGT2B17 FADS2 GPR119 NUBPL PIK3CG MBOAT7 ALDH9A1 POLR2D GLB1 HMGCR BCAN PHKB COL8A2 HPGD PIP5K1C AKR1C2 D2HGDH PCCB AK9 ABCD4 RFK MED18 INPP5E

Column: Table1.xls-Table_S2-Unnamed_52
Genes (48): COL6A5 LCLAT1 AOPEP FH BUD23 POMC CYP4F2 AOX1 LYVE1 PSMA3 NQO1 POLR2C ACADL GPCPD1 ALDH3A2 COQ6 NR1H2 ME1 SEC24A NT5E IDH2 GMPPB PLCB2 CYP27B1 MTF1 CKMT2 ST6GALNAC6 UGT2A1 NUP93 SLC35A3 MTMR12 ATP6V1A PIK3R6 SDHC FOXO3 RANBP2 ALDH9A1 NDUFAF6 CDIPT ARSL HS6ST3 NUP210 ADK GGT5 PDE6A INPP5E UGT2B15 AKR1C1

Column: Table1.xls-Table_S2-Unnamed_53
Genes (46): DOLK PECR PIP4K2B GNS HPGDS ALDH1A2 UQCRB RXRA PPARG ALDH2 MOGS HAS3 COL18A1 UCK1 MTMR9 CPSF1 GALK1 GSTZ1 HMGCS2 TCF7L2 NUP205 ATP6V1E1 ATP6V1F PYCR2 ALDH3A1 CYP4F8 ADCY3 APOA1 PLAAT1 SLC19A3 NFYC SCAP DCK PANK3 CYP1A1 OCRL AGRN ESYT3 AMDHD2 NCOA6 PSMD13 SLC37A2 KLF1 PIP4K2A GALM PRIM1

Column: Table1.xls-Table_S2-Unnamed_54
Genes (45): HSD17B10 GDPD1 PRIM2 ALDOA NUP42 PLA2G2C NDUFS2 GALNT3 P4HB HK1 PSMC1 IQGAP1 ALAD POMC GPC2 COX7A2 CDC27 ADH7 MTHFD1L UGT1A5 SLC30A6 NEU3 PLA2G5 PLD3 UPB1 XYLT1 CYP3A43 CHST5 ELOVL1 ST8SIA3 PODXL2 ODC1 GPS2 PSMD12 PI4KA SDHD COXFA4L2 XDH SREBF2 OPTN GPAT3 EGFR CYP4F3 SCP2 ALDH1L2

Column: Table1.xls-Table_S2-Unnamed_55
Genes (43): MPI IDI1 KAT2B GNPAT DLD PLD2 GPD1 ATP6V1B2 TXNRD2 PI4K2A DHRS4L2 CYP4A11 PLA2G4C ANGPTL4 PLPP3 COL4A1 CPB1 CDA PSMB5 PSMB8 STAB2 PTGDS GSTK1 SUCLG1 MECR NDUFV3 SEC13 CDK8 AADAC RFT1 ALDOB ACACA CEMIP TRNT1 HS3ST5 LCT VDAC1 CYP1A2 DHCR24 AK5 PDZD11 CACNA1A MTHFS

Column: Table1.xls-Table_S2-Unnamed_56
Genes (41): IGF2BP2 SGPP2 ACO2 DLAT GDPD5 CITED2 SLC35A1 FPGS NARF PLEKHA4 SCP2 CYP2A6 KIF5A ABHD14B PSMB10 PFKFB1 GART GMPR PLA2G2D MED10 LPCAT4 PLPP1 PPP2CB ABCG4 NDUFS6 RDH16 PRKACB CYP1B1 PLA2G4A COX18 AKR1C3 CMPK1 UBIAD1 COL14A1 SDC1 SLC44A2 CHST12 PPP2R1B DPM3 PSMA6 ATP6V1B1

Column: Table1.xls-Table_S2-Unnamed_57
Genes (41): AWAT1 SYNJ1 GHRL PSMB11 PKLR NDUFAF2 POLR3K BMAL1 ALDH8A1 COL4A5 SLC35D1 NDUFA7 GCLM CBR1 HAO2 CLNS1A ATP6V1C1 ALDOB PLOD2 SLC35C1 UGT1A9 ENPP2 CYP2A7 GLB1L ADH6 ADPGK POMC PLA2G12A PIK3R2 HS6ST1 NUP54 PSME2 NME5 CMPK1 LRAT PLA2G4E ACSL4 DOLPP1 LPIN3 HSD11B1 MAN2B1

Column: Table1.xls-Table_S2-Unnamed_58
Genes (41): MED6 UGT2A1 G6PC2 GRHPR PLCB3 RORA GYS1 ADH7 GLCE GIP COL25A1 NUDT14 SLC25A16 AK4 QSOX1 NDUFS4 RRM2B TIPE2 SLC35D1 RDH5 OSBPL9 PPM1L GPAT4 PEMT PSMA7 FH ACADM NUP58 MTR LTC4S MVD PIK3CG PARP6 NUP37 TBXAS1 PSMB9 HK2 PDE7B FBXO7 NR3C2 ATP6V0C

Column: Table1.xls-Table_S2-Unnamed_59
Genes (40): LDHA MTR COL27A1 ME2 ACOT2 PLA2G10 EXOSC7 LRP1 H1-0 NANP NDST4 G6PC3 HK3 ACE SLC5A6 PLEKHA8 PDE5A PNP ALDH1A3 PSMB3 GPX1 CHKA PTPN13 COX10 SGMS2 FAAH GALE GPI PLAAT4 CYP1A2 ST6GALNAC3 ADRA2A NDUFV2 UQCRQ HMGCS2 HAO1 ABCA6 UGT2B10 GPAM GMPS

Column: Table1.xls-Table_S2-Unnamed_60
Genes (38): OXA1L MTMR14 ALDH3B1 POLD4 ITPR1 RETSAT NUP35 UGT2B7 COX8A PIP5K1B HEBP1 ADH6 ARSK AKR1A1 XAB2 PFKL DHDDS PLAAT2 SPAG4 ELOVL4 AOX1 PAPSS1 NEU1 HAS1 AHCY GLB1 SLC44A1 GRHL1 PLPP1 G0S2 NUDT5 ACAT2 COX6C POLR1B SLC30A7 SDC4 G6PC1 COL13A1

Column: Table1.xls-Table_S2-Unnamed_61
Genes (37): P4HA2 PSMD10 ACOT2 GNPDA2 NFYB CEPT1 HBD PPP2R1A PTGIS COL4A6 FADS1 PARP9 PRKACB UGT2A1 MDH2 PLPP2 COX7C CLOCK UPP2 ALDH3B2 DPAGT1 INHBB ENPP6 SPTSSA GUCY1A2 NDUFB6 CACNA1C PLEKHA1 GBA2 PGM1 GFPT1 NDUFC1 SNRPA AK8 LUM MUC5B PNPLA4

Column: Table1.xls-Table_S2-Unnamed_62
Genes (37): KERA UQCR11 NDUFB8 AKR1D1 PECR UGT2B4 SDHD CTPS2 PKLR LYPLA2 LPIN1 SGPL1 PTGIS ALG14 COLGALT2 ALDH1A3 HSP90AA1 ELOVL3 CYP3A43 NUDT4 NEU4 INPPL1 PARP16 HPRT1 MTMR4 GPI FHIT GALNT12 PGAM2 MOCS3 CPA3 CD36 EXOSC5 SMS CHAT GAPDHS CYSLTR2

Column: Table1.xls-Table_S2-Unnamed_63
Genes (36): ENO2 PNPLA8 GCK FPGT ALG2 MDH2 NUDT13 PRKCA THOC1 UGT1A9 BCKDHB PIP4P1 GALNS AGT FBXO9 INPP4B SLC25A15 ADCY3 COX11 COL11A2 POLR2J2 PTGIS NDUFA5 PEX12 UCN UGT2B17 SDHB PPCDC EPHX2 PLA2G2C CSNK2A2 GMPPB MTRR SMPD1 ALDH3B1 PRKACG

Column: Table1.xls-Table_S2-Unnamed_64
Genes (36): SDHC SLC10A2 DHDH ACER1 ACADS SLC30A8 AGPAT1 RAD23A NQO2 PTPMT1 DOLK DDX1 ALDOA ADCY8 MOCS1 ALDH3B2 HSPG2 NDUFV1 TK2 MED4 PIP4K2C CS UGT2B15 OSBPL3 CAT GOT2 PSMD7 SLC44A5 PGM2L1 COL5A2 ABCD4 MMAB OGN UROS ADCY2 CDA

Column: Table1.xls-Table_S2-Unnamed_65
Genes (34): CYP3A43 GNA14 CDX2 PPP1R3C RRM1 ALG10B ADCY1 CNOT4 ALDH1L1 SELENOI NDUFS5 ATP6V1G3 PFKFB3 COL15A1 PLA2G2D GNMT PITPNM1 YWHAH SLC7A5 G6PC2 ACOT9 DEGS2 SLC35B3 SLC25A19 EXT2 INSIG2 ATP6V1G1 MTMR10 TGS1 GALK1 GSTO2 PRKACA NT5M SLC26A1

Column: Table1.xls-Table_S2-Unnamed_66
Genes (35): ENO3 ALDH3A2 TK1 GNAQ GLIPR1 ABCA9 POR PANK2 FMOD COL6A6 MMUT ACSL3 CHST7 PFKM B3GALNT1 COX7B MED1 HADHB ATP5PB TMCC2 PGK2 GEMIN5 ST8SIA3 LDHA POLA1 UQCRFS1 UGT2B10 CRYM CHKA UGT1A9 DUT SEC11C RAB4A LPCAT2 SLC25A13

Column: Table1.xls-Table_S2-Unnamed_67
Genes (35): UGT2B7 PDE3A CACNA1D ANPEP COL28A1 PTGIS TPST2 SREBF1 CHPT1 HCCS PPCS INPP5D GPC3 SRD5A3 NCOA2 NAPRT HMMR POLR3H MPI CRYZ COX7A1 BCKDK GPAT3 PLA2G12A NDUFA3 SFTPA1 XPO1 RANBP2 PGAM1 GLB1 GSTO2 BLVRA ENTPD3 SLC25A11 ACSL5

Column: Table1.xls-Table_S2-Unnamed_68
Genes (34): CYP1A1 BPGM DTYMK CHST3 NUP88 MCEE NUP205 UCKL1 PLEKHA2 ACADVL TMEM126B UGT2B4 UGT2B10 HADHB AGPAT2 LONP2 FAH PDK3 TUT7 CHAC1 ORMDL3 CTNNB1 HELZ2 CSGALNACT1 PDE2A COX7A2 DPM3 RDH16 ETNK1 GSTO1 LDLR GATA1 LPCAT3 KCNB1

Column: Table1.xls-Table_S2-Unnamed_69
Genes (34): AASDHPPT UGT2B17 ATP5PD MTM1 PCTP ECHS1 FIG4 RBM38 TNPO1 SLC35C1 UGT2B7 SULT4A1 APOE POLR2J3 MAPDA OCA2 NAGLU ETFDH CERS6 COX6C KIF5C PLD1 PFKFB1 PGP PDE1C OSBPL2 CXCR4 B3GAT3 DHCR24 SDC4 HK1 INMT MED9 ABCB11
